Paper: PMC7596357
Gene lists read by software from the paper's tables and supplementary files (Rummagene). Names were converted to human gene symbols, whatever the organism studied; row order is not kept.

Column: Data_Sheet_1.docx-0-; Data_Sheet_1.docx-1-
Caption: identified from the sediment samples of river Ganga and Yamuna based on taxonomical classification (**Supplementary Table S1**)  Click here for additional data file
Genes (5): F2 F3 MT-ND1 MT-ND2 MT-ND3

Column: fmicb-11-556136.nxml--Sample_ID
Caption: The measurements of isolated metagenomic DNA for quality and quantity have been presented in **Table 1**  Average concentration of metagenomic DNA isolated from different river sediment samplesF1F2F3K1K2K3ND1ND2ND3
Genes (7): F2 F3 KRT1 KRT3 MT-ND1 MT-ND2 MT-ND3
